Paper: PMC7328279
Source: Rummagene, which extracts columns of genes from supplementary tables. Genes are given as human symbols even where the study used another organism, and not in the table's order.

Column: 12967_2020_Article_2416.nxml--Gene_symbol; 12967_2020_2416_MOESM1_ESM.docx-0-Gene_symbol
Caption: the DIP model identified 185 variants (p < 0.01) in 159 genes, of which 1**2**  List of 12 candidate variants for thiopurine toxicity in the discovery cohort (N = 188)NoncarrierCRIM1FSIP2IQCGSLC22A5TOP1MTSPAG8DPP7OR9Q2SLC15A3GOLGA3KLHL33INSR
Genes (12): CRIM1, DPP7, DRC9, FSIP2, GOLGA3, INSR, KLHL33, OR9Q2, SLC15A3, SLC22A5, SPAG8, TOP1MT
